Paper: PMC12047418
Source: Rummagene, which extracts columns of genes from supplementary tables. Genes are given as human symbols even where the study used another organism, and not in the table's order.

Column: sciadv.adt6105.nxml-Table_1-Gene_ID; sciadv.adt6105.nxml-Table_1-Gene_name; sciadv.adt6105.nxml-Table_2-Unnamed_0; sciadv.adt6105_sm.pdf-5-Unnamed_0; sciadv.adt6105_sm.pdf-7-Unnamed_0
Genes (7): AZGP1, CCL2, CD44, HSD11B2, SOCS3, SST, WIF1
